Source: Rummagene, which extracts columns of genes from supplementary tables. Genes are given as human symbols even where the study used another organism, and not in the table's order.

Genes (22): ALKBH5, CBLL1, FMR1, FTO, HNRNPA2B1, HNRNPC, IGF2BP1, IGF2BP2, IGF2BP3, METTL14, METTL3, METTL5, RBM15, RBM15B, VIRMA, WTAP, YTHDC1, YTHDC2, YTHDF1, YTHDF2, YTHDF3, ZC3H13
Column: main.nxml-Table_2-Gene

Genes (10): CBLL1, FTO, HNRNPA2B1, HNRNPC, IGF2BP3, RBM15B, WTAP, YTHDF1, YTHDF3, ZC3H13
Column: main.nxml-Table_3-Protein

Genes (2076): AADAC, AARS2, ABAT, ABCA5, ABCG2, ABHD16B, ABHD17B, ABHD4, ABI3, ABI3BP, ABT1, ACAD9, ACBD3, ACCS, ACKR5, ACLY, ACOT1, ACOT2, ACOT4, ACP2, ACSM2B, ACSM3, ACTB, ACTN1, ACTN4, ACTRT3, ACVR1C, ACVR2B, ACY1, ACYP1, ADA2, ADAM11, ADAM20, ADAM21, ADAM23, ADAMTS10, ADAMTS4, ADAMTS9, ADCK5, ADD2, ADGRG1, ADGRL3, ADISSP, ADM5, ADSL, ADSS1, ADSS2, AFF3, AFTPH, AGO1, AGO3, AHNAK, AHR, AIMP2, AK7, AKR1C1, AKR1C3, AKT1S1, ALAS2, ALDH16A1, ALDH1A3, ALDH1B1, ALDH3A2, ALKBH2, ALKBH8, ALPK1, ALYREF, AMACR, AMDHD2, AMER1, AMIGO2, AMMECR1, AMPD3, ANAPC10, ANAPC15, ANG, ANK1, ANK2, ANKRD1, ANKRD31, ANKRD34A, ANKRD45, ANO4, ANP32A, ANP32E, ANPEP, ANTKMT, ANXA1, ANXA2, ANXA8, ANXA8L1, AOC2, AOC3, AOX1, AP1M2, AP4S1, AP5S1, APBB3, APCDD1L, APEX1, APEX2, APLF, APLN, APOBEC3D, APOBR, APOL1, APOLD1, ARAP2, ARC, ARF4, ARFGEF3, ARFRP1, ARHGAP18, ARHGAP19, ARHGAP22, ARHGAP24, ARHGAP6, ARHGDIA, ARHGDIB, ARHGEF28, ARID3B, ARL13A, ARL5B, ARMC5, ARMC6, ARMC7, ARMH4, ARPC4, ARPC4-TTLL3, ARRB1, ARSG, ASB1, ASIC3, ASIC4, ASIP, ASL, ATAD3A, ATAD3B, ATAD5, ATAT1, ATCAY, ATF2, ATF3, ATXN7, AURKAIP1, AVEN, B2M, B3GALT6, B3GAT3, B3GNT7, B4GALNT1, B4GALNT4, B4GALT3, B9D2, BACE1, BAIAP3, BAMBI, BASP1, BATF2, BBLN, BBS12, BBS2, BCAM, BCKDK, BCL11A, BCL2A1, BCL2L11, BCL6, BICDL1, BIN3, BKGD, BLOC1S4, BMF, BMP5, BMP6, BMP8A, BMPER, BNIP1, BNIPL, BOLA2B, BOP1, BORCS8, BRAF, BRAT1, BRCC3, BRD2, BRD3OS, BRME1, BSN, BTBD18, BTBD19, BTG2, BTN2A1, BTN2A2, BTN3A3, BYSL, BZW2, C11orf65, C12orf43, C15orf40, C17orf67, C19orf12, C19orf33, C1QBP, C1QTNF1, C1orf159, C1orf226, C1orf74, C2, C20orf203, C20orf204, C2CD4C, C2orf15, C3, C5AR1, C6orf132, C6orf163, C7orf25, C7orf57, C8orf48, C8orf58, C9orf72, CA11, CA5B, CA9, CAB39L, CABP1, CACNA1G, CACNA1H, CACNA2D2, CACNB1, CACNG8, CADM1, CADM2, CADPS2, CALD1, CALM3, CAMK1, CAPN1, CAPN14, CAPN2, CAPN3, CAPS2, CARD10, CARD11, CARD16, CARD6, CARD9, CARMIL1, CASP14, CASP8, CASS4, CAV1, CAVIN1, CAVIN3, CBLN2, CBY3, CC2D1B, CC2D2A, CCBE1, CCDC106, CCDC124, CCDC126, CCDC154, CCDC17, CCDC18, CCDC183, CCDC57, CCDC62, CCDC71, CCDC71L, CCDC78, CCDC88B, CCDC9B, CCL5, CCN1, CCN2, CCNB1IP1, CCNB3, CCND1, CCND2, CCSER1, CD1E, CD24, CD248, CD27, CD40, CD55, CD74, CDC20, CDC37, CDC42EP1, CDC42EP2, CDC42EP3, CDCP1, CDH6, CDHR5, CDK5R2, CDKN2A, CDNF, CDR2, CDS1, CDSN, CEACAM1, CELF3, CELF6, CEMIP, CENPB, CENPN, CEP120, CEP290, CEP44, CEP72, CEP85L, CEP97, CES2, CFAP157, CFAP184, CFAP210, CFAP298-TCP10L, CFAP410, CFAP45, CFAP53, CFAP54, CFAP57, CFAP58, CFAP68, CFAP73, CFB, CFL1, CGN, CHAC2, CHD3, CHMP3, CHMP6, CHRM4, CHRNG, CHST10, CHST3, CHTOP, CIAO3, CIRBP, CITED2, CKM, CKS2, CLBA1, CLDN11, CLDN14, CLDN18, CLDN9, CLDND1, CLDND2, CLIC1, CLN6, CLTB, CLU, CNFN, CNGA1, CNKSR1, CNNM4, CNTN2, COG6, COL11A1, COL17A1, COL19A1, COL20A1, COL27A1, COL3A1, COL4A6, COL5A2, COL5A3, COL6A1, COL6A2, COL6A3, COL7A1, COL9A2, COMMD4, COMMD6, COMT, COQ10B, COQ2, CORO1A, CORO1C, COTL1, CPE, CPEB2, CPEB3, CPEB4, CPLX1, CPLX2, CPNE1, CPZ, CRACD, CRACR2A, CREB5, CREBRF, CREG1, CRELD2, CRIM1, CRISPLD2, CRTC2, CRY2, CSGALNACT2, CSRNP1, CTDSP1, CTPS1, CTSS, CTTN, CTXN1, CXCL17, CXCL8, CYB561, CYB5D1, DACH1, DACT3, DAGLA, DARS2, DBH, DBN1, DBNDD2, DBNL, DBT, DCAF10, DCAF4, DCAF4L1, DCDC2, DCLRE1C, DCP1A, DCP2, DCPH1, DCTN1, DCTN3, DDIAS, DDIT4, DDN, DDX28, DDX51, DDX60, DENND2A, DENND2C, DENND4C, DEPDC4, DEPP1, DGCR8, DGKD, DHRS13, DHX37, DHX9, DIO2, DISP2, DKC1, DKK1, DLL4, DMBT1, DMXL2, DNAAF19, DNAAF5, DNAH5, DNAI4, DNAJA4, DNAJC11, DNAJC13, DNAJC17, DNAJC24, DNAJC5, DNAJC7, DNER, DNHD1, DNPH1, DOCK3, DOCK4, DOK3, DOK6, DOLK, DPCD, DPF3, DPYSL3, DPYSL4, DRC10, DRC11L, DRC4, DRD4, DRGX, DSP, DST, DTYMK, DUOX1, DUS3L, DUSP1, DUSP10, DUSP19, DUSP6, DUSP8, DYNC2I1, DYNLT2, EBNA1BP2, EDIL3, EEF1AKMT1, EEIG2, EFHD2, EFL1, EFNA5, EFR3B, EHD1, EHD3, EID1, EID2, EID3, EIF1, EIF1AX, EIF1B, EIF3C, EIF3CL, EIF3J, EIF4E3, EIF5A, EIF5AL1, EIF6, ELAC1, ELF3, ELK3, ELK4, ELMOD1, ELOVL3, ELOVL4, ELOVL7, ELP6, EMC10, EML6, EMP1, ENC1, ENDOG, ENO1, ENTPD1, EPB41L3, EPB41L4B, EPB41L5, EPGN, EPHA2, EPHA5, EPHA6, EPHA7, EPHB6, EPM2AIP1, EPS8L1, ERBB3, ERBB4, ERCC2, ERFL, ERP44, ERVFRD-1, ERVH48-1, ESM1, ESPL1, ESRRG, EXOSC2, EXOSC4, EXPH5, EZR, F2R, F3, FAAP100, FAAP24, FABP3, FADD, FAHD1, FAIM, FAM111B, FAM120C, FAM131A, FAM131C, FAM171B, FAM20A, FAM234A, FAM43A, FAM86B2, FAM8A1, FANCF, FARSA, FAT2, FAXDC2, FBXL19, FBXO16, FBXO4, FBXO6, FCHO1, FCSK, FDXACB1, FER1L5, FGF1, FGF5, FGFBP3, FHIP1A, FILIP1L, FJX1, FKBP14, FKBP1A, FKBPL, FLACC1, FLNA, FLT4, FLYWCH2, FMN1, FMNL1, FMO4, FNIP1, FNTB, FOS, FOSL1, FOXA1, FOXC1, FOXD1, FOXJ2, FOXJ3, FOXO1, FOXO6, FPGS, FPR3, FRAT2, FRMD4A, FRMD5, FRY, FRZB, FSD1, FST, FTH1, FTL, FUOM, FZD1, FZD2, FZD3, FZD4, FZD8, G0S2, GAB2, GABARAPL1, GABRA3, GABRB1, GAD1, GAL, GAL3ST1, GALNT18, GAN, GAREM1, GARIN4, GARIN5B, GATA3, GATB, GATD3, GATM, GBE1, GBP1, GBP5, GCDH, GCH1, GCNA, GCNT3, GDAP2, GDF11, GDPD1, GEM, GEMIN6, GEN1, GFPT1, GFUS, GGACT, GIMAP6, GINS4, GJC2, GKAP1, GLB1, GLB1L, GLCCI1, GLI1, GLTPD2, GLYATL1, GLYCTK, GMPPB, GNAL, GNG11, GNG5, GNRH1, GOLGA4, GOLGA6L1, GOLGA6L4, GOLT1B, GP1BA, GP6, GPC5, GPR152, GPR155, GPR156, GPR176, GPR20, GPR39, GPR75, GPR84, GPSM3, GPX1, GPX2, GRAMD1B, GRAMD1C, GRHL1, GRIN2C, GRINA, GRK4, GRPR, GRWD1, GSDMB, GSDMC, GSDMD, GSPT2, GTF3C6, GTSF1L, GUCA1B, GUCY1B1, GXYLT2, GYS1, H1-2, H1-4, H1-5, H2AC11, H2AC14, H2AC18, H2AC25, H2AC6, H6PD, HARBI1, HAS2, HASPIN, HBP1, HDAC9, HDGF, HDHD3, HDHD5, HDIP1, HEATR4, HECA, HELB, HELQ, HES1, HEY2, HHIPL1, HID1, HINT2, HK2, HLX, HMOX2, HNRNPA1, HNRNPCL3, HNRNPD, HNRNPM, HNRNPU, HOMEZ, HOXA13, HOXA9, HOXB13, HOXB7, HOXB9, HOXC10, HOXD10, HPS6, HPSE, HRAS, HRK, HRNR, HSD17B10, HSF2, HSF2BP, HSP90AA1, HSP90AB1, HSPA13, HSPA6, HSPA8, HSPB1, HTR1D, HTRA1, HUS1B, HYAL3, HYI, HYKK, HYLS1, ICAM1, ICAM5, ID2, ID4, IDI1, IER2, IER3, IFIT1, IFIT2, IFIT3, IFIT5, IFITM1, IFITM10, IFNAR1, IFNE, IFRD2, IFT70A, IGF1, IGFBP4, IGFBP5, IGFN1, IGIP, IKBKE, IKZF5, IL11, IL15, IL17RD, IL17RE, IL18R1, IL1A, IL1R1, IL20, IL20RB, IL23A, IL24, IL27RA, IL33R, IL3RA, IL6, IL7R, IMPG1, INAFM1, INHBA, INKA1, INKA2, INO80B, INSIG1, INTS15, INTS3, INTS5, INTS8, IPO4, IQCN, IRAK2, IRF7, IRS2, ITGA1, ITGA2, ITGA3, ITGA6, ITGAX, ITGB3, ITGB8, ITM2A, ITPA, ITPRIP, JADE2, JAGN1, JCAD, JMJD4, JMY, JOSD2, JPH2, JRK, JUNB, KANK1, KANSL1L, KAT14, KCND1, KCNH5, KCNJ13, KCNJ14, KCNK1, KCNK12, KCNK2, KCNN3, KCNN4, KCNQ5, KCTD11, KCTD13, KCTD16, KDELR3, KDM4B, KDM6B, KDM7A, KDM8, KHDC4, KIAA0408, KIAA1958, KIF21B, KIF26B, KIF4B, KIF6, KLC3, KLF11, KLF2, KLF5, KLF9, KLHDC4, KLHL11, KLHL15, KLHL24, KLHL28, KLHL33, KLHL35, KLHL38, KLRD1, KNOP1, KRABD1, KRABD3, KRABD5, KRI1, KRT18, KRT19, KRT23, KRT34, KRT8, KRT80, KRTAP2-3, KRTAP2-4, KRTAP5-1, KSR1, KYAT1, KYNU, L1CAM, LAD1, LAMA3, LAMC2, LAMC3, LANCL1, LANCL2, LARGE1, LBH, LBHD1, LBR, LCMT2, LCORL, LDAF1, LDB3, LDHA, LDHD, LENG9, LEPR, LETMD1, LIAT1, LILRA6, LIN52, LIN54, LMBRD1, LMNA, LMNB1, LMNB2, LMOD1, LNX2, LOC102724197, LOC728392, LOXL1, LOXL2, LPAR3, LPIN1, LPIN3, LRATD1, LRCH2, LRFN5, LRIG1, LRP1B, LRP4, LRR1, LRRC19, LRRC24, LRRC3, LRRC4, LRRC45, LRRC71, LRRC8B, LRRTM2, LSMEM2, LSR, LSS, LTA, LY6K, LY75-CD302, LYAR, LYPD4, LYST, LZTR1, MACF1, MAEA, MAFA, MAFG, MAFK, MAGEB17, MAK, MAMDC4, MAMLD1, MANBA, MAP1LC3B2, MAP2, MAP3K1, MAP3K7CL, MAP3K8, MAP4K4, MAP7D1, MAP7D2, MAPK13, MAPKAPK3, MARCHF4, MARCKSL1, MARVELD1, MARVELD2, MASTL, MAT2A, MBD3, MBD4, MCAT, MCC, MCEE, MCIDAS, MCL1, MCM2, MCM5, MCTP1, MCTP2, MDFI, MDGA1, MDGA2, MDH1B, MDP1, MECOM, MECR, MED12L, MED22, MED6, MEGF6, METAP1D, METTL1, METTL25B, MFGE8, MGAT2, MGAT4A, MGAT5B, MGLL, MIA, MICAL2, MICB, MICOS10, MICOS13, MID1, MID2, MIEF2, MINAR1, MISP3, MLH1, MMACHC, MMD, MNMIP1, MOB3A, MOB3B, MOCS3, MOK, MPIG6B, MPND, MPP4, MRFAP1, MRGPRF, MRM2, MRPL1, MRPL12, MRPL15, MRPL20, MRPL23, MRPL24, MRPL28, MRPL57, MRPS18A, MRPS7, MRTO4, MSMO1, MSN, MSRB1, MSRB3, MSS51, MT1X, MT2A, MTCL3, MTG1, MTHFR, MTMR7, MTX3, MUC13, MUC20, MVP, MX1, MXD1, MXRA8, MYBBP1A, MYC, MYEOV, MYH15, MYH16, MYH3, MYH9, MYL5, MYLIP, MYLK, MYO15B, MYO1D, MYO5C, MYO7B, MYOM1, MYORG, MYT1, MZT2B, N4BP2L1, N4BP3, NAA10, NAA40, NABP1, NADK, NAGLU, NAP1L2, NAT10, NAT14, NAV3, NBR1, NCLN, NCOA5, NDEL1, NDUFAF8, NDUFB8, NECAP1, NEFH, NEIL3, NEK10, NEK11, NELFE, NEMP1, NEO1, NES, NEU1, NEURL3, NEXN, NFATC2, NFE2L3, NFIA, NFIL3, NFKBIA, NGFR, NIBAN2, NIPA1, NKD1, NLGN1, NLRC5, NLRP10, NME1, NME9, NMNAT2, NMRAL1, NMRK2, NNMT, NOC2L, NOC4L, NOL12, NOL7, NONO, NOP14, NOP16, NOP56, NOP58, NOS1AP, NOTCH2NLB, NOTCH2NLC, NOTCH3, NPC1, NPEPL1, NPIPA8, NPIPB2, NPR1, NPTX1, NR1D2, NR2F2, NR3C2, NR4A1, NR4A2, NR4A3, NREP, NRM, NRP1, NRP2, NTHL1, NTM, NTN1, NTRK2, NUAK2, NUCLEOLIN, NUDT18, NUDT7, NUFIP2, NUMBL, NXN, NXPH3, OASL, OAZ3, OCEL1, OGG1, OGT, OLFML1, OLFML3, ONECUT2, OPLAH, OPN3, OR11H7, OR13J1, OR2H2, OR2W3, OR52B6, ORC5, OSGEP, OSGIN1, OSGIN2, OSTM1, OSTN, OTUD1, OVCA2, OVGP1, OXCT1, OXLD1, OXR1, P2RX6, P4HA2, PACSIN3, PAG1, PAGE2B, PAGR1, PAIP2B, PALLD, PALM2AKAP2, PAN2, PANO1, PANX2, PAOX, PAQR6, PARM1, PATJ, PCBP3, PCDH10, PCDH17, PCDH20, PCDH7, PCDHB4, PCK2, PCMTD1, PCOLCE2, PCP2, PCSK1, PCSK6, PDAP1, PDE10A, PDE3A, PDF, PDGFB, PDGFD, PDLIM3, PDLIM7, PDSS1, PEAK3, PEAR1, PEG10, PEG3, PELI1, PELI3, PER1, PER2, PES1, PEX10, PEX5L, PFAS, PGAM1, PGAM4, PGBD3, PGBD4, PGGT1B, PGK1, PGM2L1, PGM3, PHC3, PHF1, PHF21A, PHF21B, PHF23, PHF7, PHLDB1, PHLPP2, PHYHIP, PI3, PI4K2B, PIERCE1, PIEZO1, PIGM, PIK3IP1, PILRA, PIM1, PIM3, PIP4P2, PIR, PITPNC1, PITX1, PIWIL2, PJA2, PKD2, PKIB, PKM, PKP3, PLA2G3, PLA2G4A, PLA2G4C, PLA2G6, PLAC8, PLAG1, PLAT, PLCE1, PLEC, PLEK2, PLEKHA4, PLEKHA6, PLEKHG2, PLEKHG4, PLEKHH2, PLEKHM3, PLEKHO2, PLK1, PLK2, PLPP3, PLPP5, PLSCR4, PLXNA1, PLXNA2, PLXNB3, PLXND1, PM20D1, PMEPA1, PMF1-BGLAP, PMVK, PNISR, PNMA2, PNMA5, PNPLA8, PNRC1, POC1B, POGLUT2, POLR1A, POLR2A, POLR3B, POLR3G, POLR3H, POP1, POTEE, POTEI, POTEJ, POU2AF1, POU2F1, POU2F2, POU3F1, POU3F2, PPFIA4, PPIL2, PPM1E, PPM1J, PPM1K, PPP1R10, PPP1R12B, PPP1R14B, PPP1R15B, PPP1R16A, PPP1R3B, PPP3CC, PPP4C, PPP4R4, PPTC7, PPWD1, PRDM8, PRICKLE1, PRKAB2, PRKAR1B, PRKCB, PRLR, PRMT6, PRMT7, PRNP, PRPF31, PRR22, PRR23A, PRRG4, PRRX1, PRSS16, PRSS23, PRSS35, PRXL2B, PSD4, PSEN2, PSG4, PSKH1, PSMC3, PSMD3, PSME3, PSPC1, PSPN, PTAR1, PTCD2, PTGES, PTGES2, PTGIR, PTK6, PTMS, PTP4A1, PTPRB, PTPRN, PTPRU, PTRH1, PTX3, PUS1, PVRIG, PWP1, PWP2, PWWP3A, PXDC1, PYCR2, PYCR3, PYM1, QTRT2, RAB11FIP1, RAB3A, RAB3D, RABEP2, RAD21L1, RAD54B, RAD54L2, RAG1, RALGPS1, RARB, RASA3, RASA4, RASA4B, RASD1, RBBP9, RBFA, RBL2, RBM15B, RBM3, RBM43, RBM45, RBPMS, RCBTB1, RCSD1, RECK, RELB, RELN, REM2, REX1BD, RGMB, RGS17, RGS19, RGS2, RGS4, RGS9, RHBDD1, RHBDD2, RHBDL1, RHD, RHOBTB2, RHPN1, RIC8A, RICTOR, RIGI, RIN1, RIN2, RMC1, RNASEH2C, RNASEK, RNASEL, RND1, RNF112, RNF125, RNF150, RNF170, ROBO2, ROBO4, RORA, RP1L1, RPH3AL, RPP25L, RPS6KA4, RPS6KB2, RPTOR, RPUSD1, RRAGD, RRAS2, RRM2B, RRP1, RRP36, RRP7A, RRP9, RRS1, RSBN1, RSKR, RSPH6A, RSPH9, RSPO4, RSRP1, RTEL1, RTKN, RTN4, RTTN, RUNDC1, RUVBL1, RUVBL2, RWDD2A, RWDD2B, RYBP, RYR2, S100A10, S100A16, S100A6, SAAL1, SACK1A, SACK1H, SAMD11, SAMD15, SAMD3, SAMD9, SAMD9L, SAP25, SAP30BP, SAPCD2, SARS2, SAT1, SATL1, SAXO4, SBK3, SBSN, SCAND3, SCG2, SCLY, SCML2, SCRN3, SCT, SCX, SDC1, SDC2, SDC4, SDCCAG8, SEC24A, SEC31B, SEL1L3, SELENOH, SELENOW, SEMA3A, SEMA3C, SEMA3E, SEMA6A, SEMA7A, SEPHS2, SEPTIN3, SEPTIN5, SERBP1, SERINC4, SERINC5, SERPINE1, SERPINI1, SESN3, SESTD1, SETMAR, SFPQ, SFRP1, SFXN2, SGCZ, SGIP1, SGK1, SGK3, SH2D2A, SH3BGR, SH3PXD2B, SH3TC1, SH3TC2, SHISA4, SHISA8, SHLD3, SHOC1, SHOC2, SIPA1L2, SLC10A1, SLC12A8, SLC15A2, SLC16A4, SLC16A9, SLC17A5, SLC17A7, SLC19A1, SLC19A2, SLC20A2, SLC22A5, SLC24A1, SLC25A10, SLC25A27, SLC26A4, SLC2A1, SLC2A12, SLC2A13, SLC2A14, SLC2A3, SLC2A6, SLC30A1, SLC33A1, SLC35A1, SLC35C1, SLC35F3, SLC35F6, SLC37A1, SLC38A1, SLC39A10, SLC3A1, SLC3A2, SLC43A3, SLC46A1, SLC4A2, SLC4A3, SLC4A4, SLC50A1, SLC5A10, SLC60A1, SLC6A16, SLC6A9, SLC9A9, SLCO4A1, SLFN12, SLIT2, SLX9, SMAD3, SMAD7, SMAD9, SMARCA4, SMIM14, SMIM19, SMIM24, SMIM29, SMIM3, SMIM38, SMOC1, SMPDL3A, SMTNL1, SMURF2, SNAPC4, SNCG, SNRNP25, SNTB2, SNX16, SNX21, SNX27, SOCS7, SOD2, SORBS1, SORCS2, SOX30, SOX4, SOX8, SOX9, SP140, SP4, SP7, SPECC1, SPHK2, SPOCD1, SPOCK3, SPRY3, SPRYD4, SPSB4, SPTLC3, SPTY2D1, SPX, SQSTM1, SREBF1, SRMS, SRPX2, SRRT, SRSF2, SRSF3, SRSF8, SSBP1, SSBP2, ST3GAL4, ST3GAL6, ST8SIA4, STAC2, STAT6, STC1, STEAP1, STIMATE, STK11IP, STK32C, STK40, STMN3, STON1, STPG3, STXBP2, SUCO, SULT1C2, SUMF1, SUMO4, SUN3, SUOX, SUPT16H, SURF2, SURF6, SUSD1, SUSD6, SV2A, SWT1, SYCP2, SYDE1, SYDE2, SYNC, SYNCRIP, SYNDIG1L, SYNPO2, SYT1, SYT7, SYTL2, SZT2, TACC3, TADA2A, TAF5, TAGLN, TANK, TAOK2, TARM1, TAS1R1, TAS2R3, TBC1D15, TBC1D2, TBC1D26, TBC1D3, TBC1D8B, TBCEL, TBL2, TCAP, TCEA3, TCF4, TCN2, TCTA, TEAD4, TEDC1, TEKT3, TELO2, TEN1, TENM2, TENT5B, TENT5C, TERB1, TESK2, TESPA1, TEX13D, TEX9, TFAP2E, TGFB1I1, TGFBR3, TGM2, THBS4, THEM4, THOP1, THRAP3, THRB, THY1, TICAM2, TIGD5, TIGD6, TIMM13, TIMM22, TIMM8B, TIMP1, TIMP3, TJP3, TKFC, TLR6, TLR9, TLX2, TM4SF1, TMC4, TMCC3, TMED7-TICAM2, TMEM121, TMEM129, TMEM150B, TMEM158, TMEM161B, TMEM167B, TMEM168, TMEM170A, TMEM171, TMEM200A, TMEM201, TMEM218, TMEM225B, TMEM253, TMEM255B, TMEM269, TMEM271, TMEM38A, TMEM38B, TMEM39A, TMEM42, TMEM45A, TMEM59L, TMEM60, TMEM71, TMEM74B, TMEM81, TMEM86B, TMEM8B, TMOD1, TMOD2, TMT1B, TNFAIP3, TNFAIP6, TNFRSF10C, TNFRSF1A, TNFRSF9, TNFSF12-TNFSF13, TNIK, TNNI3, TNS1, TNS3, TNXB, TOE1, TOMM40, TOMM40L, TP53, TP53I3, TP53INP2, TPGS1, TPH1, TPI1, TPM2, TPM3, TPM4, TPP1, TPPP, TPPP3, TRA2B, TRADD, TRDMT1, TRHDE, TRHR, TRIB1, TRIM14, TRIM23, TRIM26, TRIM32, TRIM36, TRIM39-RPP21, TRIM46, TRIM58, TRIM66, TRIM7, TRIM71, TRIM72, TRIM73, TRIM9, TRIOBP, TRMT10C, TRMT61A, TRPV2, TRPV3, TRPV4, TRUB2, TSBP1, TSHZ2, TSPAN13, TSPAN33, TSPAN9, TSPO, TSPOAP1, TSR3, TSSK3, TTBK2, TTC12, TTC14, TTC39B, TTLL6, TUBA4A, TVP23C-CDRT4, TXK, TXNDC16, TXNDC9, TXNIP, TXNRD1, TXNRD2, TXNRD3, TYRP1, U2AF1L4, U2AF2, U2SURP, UBA7, UBAP1L, UBN2, UBTF, UBXN11, UCN2, UCP2, UFSP1, UGT8, UHRF1, UNC13A, UNC5B, UNC5CL, UPB1, UQCC6, URGCP, UROS, USP40, USP43, UTP14A, UTP20, UTP4, UVRAG, VASH2, VASP, VEGFA, VEPH1, VILL, VPS52, VSIR, VWA1, VWA5B2, WBP2, WDR1, WDR26, WDR27, WDR3, WDR4, WDR46, WDR49, WDR7, WDR73, WDR77, WDR86, WDR87, WHAMM, WHRN, WIPI1, WNT10B, WNT4, WNT5B, WNT8B, WWC3, WWP2, WWTR1, XDH, XKR4, XRCC2, XXYLT1, XYLT1, YDJC, YIPF6, YJU2, YOD1, YPEL1, YPEL2, YPEL3, YPEL4, YPEL5, YRDC, YTHDF3, ZBBX, ZBED6, ZBTB10, ZBTB12, ZBTB2, ZBTB20, ZBTB34, ZBTB41, ZBTB43, ZBTB47, ZBTB5, ZBTB8B, ZC3H12C, ZC3H4, ZC3H6, ZCCHC18, ZCCHC2, ZDHHC11B, ZFC3H1, ZFHX2, ZFP3, ZFP36, ZFP41, ZFP69, ZKSCAN2, ZKSCAN8, ZMYND15, ZMYND8, ZNF121, ZNF132, ZNF154, ZNF18, ZNF184, ZNF189, ZNF19, ZNF195, ZNF200, ZNF22, ZNF226, ZNF232, ZNF239, ZNF24, ZNF253, ZNF268, ZNF3, ZNF311, ZNF326, ZNF331, ZNF333, ZNF33B, ZNF347, ZNF37A, ZNF416, ZNF425, ZNF460, ZNF461, ZNF48, ZNF483, ZNF500, ZNF510, ZNF512B, ZNF516, ZNF519, ZNF540, ZNF547, ZNF550, ZNF561, ZNF564, ZNF583, ZNF585A, ZNF594, ZNF599, ZNF613, ZNF629, ZNF639, ZNF658, ZNF660-ZNF197, ZNF670, ZNF674, ZNF678, ZNF688, ZNF69, ZNF699, ZNF70, ZNF704, ZNF707, ZNF727, ZNF747, ZNF750, ZNF75A, ZNF766, ZNF783, ZNF786, ZNF792, ZNF804A, ZNF805, ZNF816, ZNF841, ZNF843, ZNF850, ZNF853, ZNF860, ZNF879, ZNFX1, ZNHIT2, ZNRF2, ZRANB1, ZSCAN25, ZSCAN32, ZSWIM3, ZSWIM5, ZSWIM6
Column: mmc1.xlsx-Table_S1-Table_S1_The_2483_DEGs_were_procured_post-treatment_with_500_μM_curdione_for_48_h_in_HTR-8_SVneo_cells

Genes (490): AAMP, ABHD17B, ABHD18, ACAD10, ACBD5, ACBD6, ACOX3, ACTN2, ACTR10, ADGRL2, AFF3, AGAP3, ALAS1, ALB, ALDH1L2, ALDH3A2, ALG11, ALG3, AMMECR1, ANKRD46, AP3M2, AP4E1, AP4S1, AP5Z1, APBB3, APOB, APOC3, ARFRP1, ARGLU1, ARHGAP18, ARL14, ARSK, ASAP2, ASB3, ASNS, ATP5F1E, ATP6AP2, ATP6V0A2, ATP9A, AZI2, B4GALT7, BABAM1, BACH1, BAIAP2L1, BASP1, BAZ2A, BDH2, BLM, BOLA1, BRPF3, BTBD1, C17orf113, C1orf174, C1orf52, CALCOCO2, CALD1, CAMSAP2, CANX, CASP3, CASP6, CBL, CCDC50, CCDC51, CCN1, CCNL1, CD55, CD59, CDC42EP4, CDK5RAP3, CDV3, CENPH, CENPI, CENPO, CEP128, CEP290, CEP43, CEP44, CEP85, CFDP1, CHEK1, CHMP2A, CISD2, CLIC4, CMTM6, CNNM3, CNOT7, COA4, COA7, COMMD10, COQ8B, COTL1, COX17, COX7B, CREB1, CRIPT, CRLF1, CRLF3, CRYZL1, CTIF, CTSZ, CTU1, CWC25, CYB5R4, CYRIA, CYRIB, CYTH3, CZIB, DAPK3, DCLRE1C, DDOST, DDX60L, DEGS1, DENR, DES, DFFB, DGUOK, DHRS12, DHX32, DMAC2, DNAJB12, DNAJC14, DNAJC19, DOCK5, DYTN, ECI2, EDEM3, EEF1AKMT1, EFHD2, EFNB1, EGFL7, EHBP1L1, EI24, EIF1AD, EIF4A2, EIF4H, ENTPD5, EPC2, EPHA6, ERGIC2, ESPL1, FABP5, FAM114A1, FAM13B, FAM3A, FAM81A, FANCC, FASN, FASTKD1, FBXO22, FEZ2, FHIP1B, FILIP1, FLVCR1, FSTL1, FTL, FUCA1, GABARAP, GAN, GAS2L3, GCA, GDAP1, GID4, GLYR1, GORAB, GOSR2, GPAA1, GPATCH11, GPATCH4, GPR107, GREM1, GRK6, GSTA1, GTF3C6, GTPBP3, GYS2, H2BC5, HAPLN1, HAUS5, HBD, HCCS, HDAC3, HMGA2, HMGCS1, HMMR, HPS3, HS2ST1, HSPA13, HSPA5, HTT, HUNK, HYKK, HYOU1, ICAM5, IDH3G, IFIT3, IFT25, IGFBP7, ILRUN, ING1, IQSEC1, ISCA2, ISG20L2, ITFG1, ITIH2, ITPR3, JMJD6, JPH1, KAT6A, KCNS1, KIAA0319L, KIF18B, KIF21A, KIF7, KIF9, LAMA1, LDHAL6B, LDLRAP1, LGALS3BP, LGMN, LIMA1, LIMD1, LPIN3, LRCH4, LRR1, LRRC2, LRRC8D, LRRK2, LSM1, LTF, LY6K, LZTS2, MALT1, MAML3, MANF, MAP2, MAP3K7CL, MAP7D3, MAPRE3, MARCKSL1, MBOAT2, MBP, METTL15, METTL17, MFGE8, MFN2, MKNK1, MMAB, MOCS1, MON1B, MRC2, MRFAP1, MRPL34, MRPL57, MRPS2, MT2A, MTARC1, MTR, MTRF1L, MTSS1, MTX1, MVB12A, MVD, MYL9, MYOM3, NAA40, NAT14, NCDN, NCEH1, NDE1, NDUFAB1, NDUFAF4, NDUFB11, NDUFV3, NECTIN2, NEDD4, NF2, NFKBIL1, NFYA, NGEF, NLRP1, NNMT, NOB1, NOC3L, NPC1, NR3C1, NRP1, NSMCE4A, NT5C, NUCKS1, NUDT4B, OGFOD1, OSBPL5, OSGEPL1, OTUD1, PAFAH1B2, PAN3, PARP12, PARP4, PAXX, PCCB, PCLAF, PCLO, PCNP, PDAP1, PDCL3, PDE12, PDGFC, PDK1, PDSS2, PEX1, PEX26, PGK2, PGRMC2, PHLDB1, PIP4K2A, PISD, PKD2, PKLR, PKMYT1, PKN3, PLD2, PLEKHM1, PLEKHM2, PLS3, PMPCB, PNPLA7, POMGNT1, POTEF, PPA1, PPIC, PPOX, PPP1R14B, PPP1R18, PPP2R3A, PPP4R2, PRKD2, PRMT7, PROSER2, PRPF38A, PRPF39, PRRC2B, PRSS23, PRXL2C, PTGR2, PTMA, PTMS, PTN, PUDP, PUM2, PYCR2, RAB15, RAB28, RAB33B, RAD23A, RANGRF, RAP1GAP2, RARS2, RAX2, RBCK1, RBM5, RC3H1, RDH14, REEP3, RHOB, RIOX2, RNASEH1, RND3, RNF2, RPL37A, RPP25L, RPP40, RPS9, RPUSD4, SAMM50, SARAF, SARNP, SBNO1, SCARB2, SCML2, SCNM1, SDC4, SDF4, SEC24A, SELENOM, SERF2, SERGEF, SERPINB2, SERPINB7, SERPINC1, SIX4, SLAIN2, SLBP, SLC25A29, SLC30A5, SLC35A3, SLC38A2, SLC38A9, SLC44A1, SLC6A15, SLC7A11, SLC7A6, SMAD5, SMAP2, SMG8, SMYD2, SNX14, SNX30, SNX9, SP100, SP110, SP2, SPOUT1, SPPL2A, SRC, SRSF6, STAG1, STARD4, STEEP1, STK11IP, STMN1, SVIL, SYDE2, SYF2, SYNJ2, SYNPO, TAF9B, TBC1D14, TBC1D20, TBC1D8B, TCAF1, TCEAL3, TCTN2, TEX14, TFPI, TGDS, TGFB1I1, TGFBRAP1, TIGD1, TIMP1, TM2D2, TM9SF2, TMEM131, TMEM131L, TMEM200A, TMOD2, TMSB10, TMSB4X, TMTC2, TMX3, TNIP1, TNRC6B, TPRG1L, TRAFD1, TRAPPC12, TRIM21, TRIM59, TSC2, TSHZ3, TTLL5, TTN, TYMP, UBALD1, UGCG, UQCC3, USP6NL, VHL, VILL, VN1R5, VPS54, VWA8, WDFY3, WDR83, WWP2, XYLB, ZBED8, ZDHHC24, ZEB1, ZFHX2, ZKSCAN2, ZMAT5, ZNF106, ZNF143, ZNF22, ZNF227, ZNF644, ZNF692, ZNF71, ZSCAN18, ZSCAN26, ZZEF1
Column: mmc2.xlsx-Table_S2-Table_S2_The_493_DEPs_were_presented_in_Figure_5E_with_500_μM_curdione_for_48_h_in_HTR-8_SVneo_cells

Paper: PMC11550733
